Source: Rummagene, which extracts columns of genes from supplementary tables. Genes are given as human symbols even where the study used another organism, and not in the table's order.

Genes (18): SP1, TCF4, STC1, FOXK1, CENPE, PTP4A3, FOXC1, MT-CO2, CSE1L, SLC1A5, KDM1A, CXCL12, EZH2, EGFR, BCL2, NUCKS1, CDK6, TRIM24
Column: main.nxml--Targets
Caption: downstream target genes of miR-137 have been experimentally verified in glial cells (summarized in **Table 1**)  mRNA Targets of miR-137 in Glioma Development and FunctionLSD1EZH2RTVP-1TCF4CDK6COX2EGFRFOXK1PDGFRαZO-2CSE1LMsi1RasGRF1Rac1CENPEPTP4A3SP1FOXC1TRIM24CARSTC1CXCL12NUCKS1BCL2SLC1A5

Paper: PMC7393316
